Paper: PMC9452682
Gene lists read by software from the paper's tables and supplementary files (Rummagene). Names were converted to human gene symbols, whatever the organism studied; row order is not kept.

Column: 42003_2022_3872_MOESM7_ESM.xlsx-Critical_determinant-Unnamed_18
Caption: group with a similar empirical response to the drug3. Using this approach, we identified **5**  Supplementary Data 5
Genes (6): ATM, BAX, BCL2, CDKN2A, MDM2, MDM4

Column: 42003_2022_3872_MOESM7_ESM.xlsx-Critical_determinant-Unnamed_26
Caption: group with a similar empirical response to the drug3. Using this approach, we identified **5**  Supplementary Data 5
Genes (6): ATM, BCL2, CDKN2A, MDM2, MDM4, PPM1D

Column: 42003_2022_3872_MOESM7_ESM.xlsx-Critical_determinant-Unnamed_28
Caption: group with a similar empirical response to the drug3. Using this approach, we identified **5**  Supplementary Data 5
Genes (5): ATM, BAX, BCL2, MDM2, MDM4

Column: 42003_2022_3872_MOESM5_ESM.xlsx-data-Unnamed_12
Caption: total of 480 perturbations for each 17 distinct cancer networks (see Methods; Supplementary Data **3**)  Supplementary Data 3
Genes (5): BGLAP, ERMAP, NDUFB6, OCA2, TBXT
